Source: Rummagene, which extracts columns of genes from supplementary tables. Genes are given as human symbols even where the study used another organism, and not in the table's order.

Genes (5): CD4, CD68, CD8A, PECAM1, SOX2
Column: Table_2.xlsx-Table_S2-Unnamed_0

Genes (6): CD4, CD68, CD8A, NCAM1, PDCD1, PTPRC
Column: Table_3.xlsx-Table_S3-Unnamed_0

Paper: PMC10808686
